Source: Rummagene, which extracts columns of genes from supplementary tables. Genes are given as human symbols even where the study used another organism, and not in the table's order.

Genes (7): C2, C3, C4A, C5, C6, C7, C9
Column: jo2c01046.nxml--cat
Caption: amine-based organocatalysts, using methanol as solvent and keeping the substrate ratio to 1:1 equiv (**Table 2**)  Catalyst Screening and Reaction Condition Optimization for the Michael Addition of Cyclohexanone to NitrostyreneaC1C2C3C4C5C6C7C8C9

Paper: PMC9365295
